Paper: PMC8140962
Gene lists read by software from the paper's tables and supplementary files (Rummagene). Names were converted to human gene symbols, whatever the organism studied; row order is not kept.

Column: 787_2020_Article_1568.nxml--Unnamed_0
Caption: Analysis of bivariate correlations (Table **3**)  Bivariate correlations between the levels of inflammatory markers and the measures of psychopathology in PWS patientsIL-1βIL-1RAIL-2IL-4IL-5IL-6IL− 7IL-8IL-9IL-10IL-13IL-17IP-10MCP-1MIP-1αMIP-1βPDGF-BBTNF-αEotaxin-1FGF-2G-CSF
Genes (11): CCL2, CXCL10, FGF2, IL10, IL13, IL17A, IL2, IL4, IL5, IL6, IL9
